Paper: PMC11354696
Source: Rummagene, which extracts columns of genes from supplementary tables. Genes are given as human symbols even where the study used another organism, and not in the table's order.

Column: ijms-25-09023.nxml-Table_1-Partner_Gene
Genes (14): ABI1 AFDN AFF1 CBL ELL EPS15 MLLT1 MLLT10 MLLT11 MLLT3 MLLT6 SEPTIN5 SEPTIN6 SEPTIN9
